Paper: PMC3930579
Source: Rummagene, which extracts columns of genes from supplementary tables. Genes are given as human symbols even where the study used another organism, and not in the table's order.

Column: pone.0088742.s002.docx-0-Target
Caption: (Universität Potsdam, Max-Planck-Gesellschaft) and OligoAnalyser (Integrated DNA Technologies, Inc) with the sequences detailed in **Table S1**  Primers used for real-time RT-PCR in human blood leucocytes. (DOCX)  Click here for additional data file
Genes (6): HMGB1 IL33R RPL19 RPS9 TLR2 TLR4
